Paper: PMC9568651
Source: Rummagene, which extracts columns of genes from supplementary tables. Genes are given as human symbols even where the study used another organism, and not in the table's order.

Column: 41467_2022_33677_MOESM5_ESM.xlsx-Supplementary_Data_8-Gene; 41467_2022_33677_MOESM7_ESM.xlsx-Figure_1c-Gene
Caption: differentially methylated in the same study, creating overlaps in RUNDC3B, ABCB1, MARVELD3, SORCS3, FEZF1, PRDM1**6**  Supplementary Data 6–18
Genes (9): AMH, ANLN, HDAC4, KCNV2, PTDSS2, SPTB, TIAM1, USH2A, ZDHHC7

Column: 41467_2022_Article_33677.nxml--UCSC_RefGene_name
Caption: analysis was conducted on B-cell and unknown lineage cases and unaffected siblings (n = **3**)  Differentially methylated regionsTRIM39-RPP21HDAC4TIAM1AMHUSH2AZDHHC7PTDSS2KCNV2ANLNSPTB
Genes (16): ACOXL, ACTG1, EIF2S2, HEATR4, IRF1, KCNV2, KLK2, METTL5, PIGV, PITHD1, PRDM15, QSER1, RFX1, SKIC2, STK38L, TIAM1

Column: 41467_2022_Article_33677.nxml--Associated_gene
Caption: analysis was conducted on B-cell and unknown lineage cases and unaffected siblings (n = **3**)  Differentially methylated regionsTRIM39-RPP21HDAC4TIAM1AMHUSH2AZDHHC7PTDSS2KCNV2ANLNSPTB
Genes (10): AMH, ANLN, HDAC4, KCNV2, PTDSS2, SPTB, TIAM1, TRIM39-RPP21, USH2A, ZDHHC7
